Paper: PMC7780024
Source: Rummagene, which extracts columns of genes from supplementary tables. Genes are given as human symbols even where the study used another organism, and not in the table's order.

Column: CAS-112-254-s011.docx-0-Group_1_n_5_1
Caption: proteins in the experimental setting (Figure 3A). The candidate proteins are listed in Table **S3**  Table S3  Click here for additional data file
Genes (5): FUT1, MAN2A2, MLKL, SOS2, VPS36

Column: CAS-112-254-s011.docx-0-Group_2_n_17_1
Caption: proteins in the experimental setting (Figure 3A). The candidate proteins are listed in Table **S3**  Table S3  Click here for additional data file
Genes (13): C2orf78, CLPTM1, CMPK1, CSF3, GPRC6A, HELZ2, KALRN, KMT2D, MAN2A2, MYL6, MYOM1, NUMA1, ZNF850

Column: CAS-112-254-s011.docx-0-Group_3_n_17_1
Caption: proteins in the experimental setting (Figure 3A). The candidate proteins are listed in Table **S3**  Table S3  Click here for additional data file
Genes (16): ATP5IF1, CADPS, CDH7, CHD8, CROCC2, GPR179, KBTBD7, KIF12, KIF16B, MAN2A2, MROH1, NEK11, NUP188, PLEC, RBM33, SCP2
